Paper: PMC5918594 (part 5 of 6)
Source: Rummagene, which extracts columns of genes from supplementary tables. Genes are given as human symbols even where the study used another organism, and not in the table's order.

Column: JLB-103-681-s006.xlsx-Supplemental_Table_1-Unnamed_4
Caption: Supporting Information  Click here for additional data file
Genes (1335): AAAS, AARS1, ABAT, ABCA3, ABCB6, ABCC5, ABHD10, ABHD11, ABHD15, ABHD2, ABHD4, ABHD6, ABHD8, ABI2, ABITRAM, ABL1, ACACA, ACACB, ACAD10, ACAD8, ACCS, ACOT11, ACOT8, ACP6, ACTR5, ACVR1, ADAM10, ADAT1, ADAT2, ADGRA3, ADH5, ADIPOR1, ADNP, ADRA2B, AFMID, AGFG2, AGO1, AKAP1, ALAD, ALG1, ALKBH6, ALOX5, ALS2, AMDHD2, ANAPC16, ANAPC4, ANAPC7, ANKH, ANKMY1, ANKRD11, ANKRD28, ANKRD39, ANKRD50, ANP32B, AP2A2, APBB1IP, APEX1, APH1B, APPL2, ARB2A, ARHGAP18, ARHGAP35, ARHGAP4, ARHGAP6, ARHGAP9, ARHGEF9, ARL11, ARL17A, ARL17B, ARL3, ARL5A, ARNT, ARPIN, ARRB2, ARV1, ASB13, ASB8, ASF1B, ASL, ASPH, ASPSCR1, ASRGL1, ATF7IP, ATG10, ATG16L2, ATG4C, ATG9A, ATIC, ATOSA, ATP23, ATP2B4, ATP5IF1, ATP5MC1, ATP5PB, ATP6V0D1, ATP8B1, ATPAF1, ATPAF2, ATPSCKMT, ATRAID, ATXN10, AUH, B3GALT6, B3GAT3, BAG4, BAIAP2, BBS5, BCKDHB, BCL2L12, BCS1L, BDH1, BICD1, BIVM-ERCC5, BLOC1S5, BMP2K, BPHL, BRAT1, BRCC3, BRWD1, BTBD2, BTF3L4, C19orf73, C1orf162, C1orf74, C20orf96, C2CD2, C2CD5, C5orf34, CA2, CA5B, CAB39, CABYR, CACYBP, CAD, CAMK1D, CAMK2G, CAMKK1, CAPRIN1, CAPRIN2, CARD9, CARNMT1, CASD1, CASKIN2, CASP2, CASTOR2, CAT, CBR4, CBX1, CBX5, CBY1, CC2D1A, CC2D2A, CCDC106, CCDC125, CCDC22, CCDC43, CCDC66, CCNB1IP1, CCNE1, CCNG1, CCNH, CCNY, CCSAP, CCT3, CD101, CD14, CD163L1, CD180, CD1A, CD22, CD300A, CD300LF, CDCA7L, CDIN1, CDK19, CDK4, CDK6, CEBPA, CENPC, CENPI, CENPP, CEP41, CEP85, CEPT1, CERK, CERS2, CFAP418, CFL2, CHAMP1, CHCHD1, CHD1L, CHD4, CHPF2, CHURC1-FNTB, CIAO1, CIAO2A, CIPC, CIZ1, CLBA1, CLCN6, CLEC16A, CLEC7A, CLIP4, CLN6, CLPP, CLPX, CMBL, CMTM1, CMTM4, CNNM3, CNOT7, CNPY3, CNPY4, CNRIP1, CNTROB, COG4, COG8, COLGALT1, COMMD3, COPS7B, COPZ1, COQ6, COQ9, CORO2A, COX18, COX5A, CPPED1, CPSF1, CREB3L2, CRTAP, CRYZ, CSE1L, CSTF1, CSTF2, CTDSP1, CTDSPL, CTPS1, CTSD, CUL9, CUTC, CYB5B, CYB5R1, CYB5R5, CYBRD1, CYP2R1, CYP2S1, CYP4V2, CYSLTR1, CZIB, DAB2, DAGLB, DARS1, DBNDD2, DBP, DCAF4, DCAKD, DCLRE1A, DCTPP1, DDB1, DDIAS, DDX20, DDX28, DDX55, DEAF1, DEF6, DEF8, DELE1, DENND4C, DEPDC5, DEPTOR, DEXI, DFFA, DHCR24, DHCR7, DHX32, DHX35, DIMT1, DIP2A, DIS3L, DLG4, DNAAF10, DNAAF11, DNAAF5, DNAJA3, DNAJC10, DNHD1, DNM3, DNMT1, DNMT3A, DOCK2, DOCK3, DOK2, DOK3, DPAGT1, DPH1, DPH5, DPH7, DPY19L3, DPY30, DRAM2, DTL, DTNA, DTWD1, DUS2, DUSP14, DUSP7, DVL2, DYNLL2, DYRK4, EEPD1, EFNA4, EGFL8, EHMT2, EIF2S3, EIF4B, EIF4EBP1, EIF4EBP2, ELAVL1, ELK3, ELMO1, ELMOD2, ELP2, ELP3, EME1, ENG, ENGASE, ENOSF1, ENTPD1, ENTR1, EPHB6, EPS15L1, EPS8, ERCC2, ERCC4, ERF, ERG28, ERI3, ERP27, ESYT1, EVI2A, EVI2B, EXOC4, EXOSC2, EXOSC7, F8, FADS1, FADS2, FAH, FAM111B, FAM114A1, FAM13A, FAM168B, FAM185A, FAM199X, FAM220A, FAM228B, FAM53C, FAM86B2, FARSA, FARSB, FASN, FASTKD1, FBL, FBXL20, FBXO21, FBXO22, FBXO42, FBXW8, FCHO2, FDFT1, FDX2, FDXR, FERRY3, FES, FFAR4, FGD4, FGD5, FHOD1, FITM2, FKBP4, FLI1, FN3K, FNDC10, FOXK2, FOXO4, FOXRED2, FRAT2, FRMD4A, FRMD4B, FTCDNL1, FXN, GAB3, GABARAP, GABPB2, GAL3ST4, GALNT7, GAPT, GAS2L3, GAS7, GASK1B, GDE1, GDF15, GDPD1, GEMIN4, GET1, GGA2, GIT1, GLB1L, GLCE, GLMP, GLOD4, GLRX5, GLTP, GMPS, GNAQ, GNB1L, GNPDA1, GOLGA8O, GOLIM4, GOT1, GPAM, GPATCH11, GPR162, GPR34, GPR82, GPRIN3, GPS1, GRAMD4, GRHPR, GRK2, GRK6, GSTCD, GTF3C2, GTPBP3, GZF1, H1-2, H2AC15, H2AC8, H3C11, H3C6, H4C11, H4C4, HACD2, HADH, HAUS5, HCN2, HDAC2, HDAC3, HDDC3, HDGFL2, HDHD5, HDLBP, HEATR5B, HEXIM2, HGH1, HHEX, HLA-DMB, HLCS, HLTF, HMBOX1, HMBS, HMG20A, HMGCR, HMGN2, HMOX2, HOMER3, HOXA1, HPCAL1, HPS4, HS3ST1, HSD17B4, HSPA14, HYAL2, ICMT, IER5L, IFNGR1, IFRD2, IFT122, IFT172, IFT88, IGIP, IL17RA, ILF3, IMPDH2, INAFM2, ING2, ING4, INIP, INKA2, INPP4A, INPP5B, INPPL1, INTS10, INTS11, INTS4, INTU, IPO9, IQCK, ISCU, ITFG2, JAML, KANK2, KAT2A, KATNAL2, KATNB1, KBTBD6, KCNAB2, KCTD2, KDELR2, KHK, KHSRP, KIAA0586, KIAA1328, KICS2, KIF16B, KIF27, KIF2A, KIZ, KLC4, KLF16, KLF2, KLHDC2, KLHDC3, KLHL22, KLHL36, KLRG1, KNOP1, KRABD3, LAMB2, LAMTOR1, LAS1L, LAT2, LCLAT1, LDB1, LDLRAD4, LETMD1, LGR4, LIAS, LIAT1, LILRB5, LPAR5, LPCAT4, LRPPRC, LRRC25, LRRC37A, LSM12, LSM6, LTA4H, LTB4R, LYL1, LYRM7, MAEA, MAF, MAML3, MAN2A2, MAP3K1, MAP3K12, MAP3K14, MAP3K2, MAP3K3, MAP3K4, MAP7D3, MAPK14, MAPKAP1, MAPRE2, MARF1, MARVELD1, MAST3, MAZ, MBLAC2, MBNL2, MBNL3, MCAT, MCM5, MCM6, MCM7, MCOLN1, MDH1, ME1, MEAF6, MED22, MEF2D, MEGF9, MERTK, METTL17, METTL21A, METTL23, METTL5, MFF, MFN2, MFNG, MGST2, MICAL2, MID1IP1, MIEF1, MIEF2, MINDY1, MKNK1, MKNK2, MKS1, MLEC, MLXIP, MMAB, MMS19, MNS1, MOCS2, MORN4, MOSPD1, MOSPD2, MPC2, MPI, MPP1, MPRIP, MPST, MPV17, MRI1, MRM2, MRPL12, MRPL2, MRPL30, MRPL34, MRPL37, MRPL4, MRPL51, MRPL55, MRPS11, MRPS15, MRPS16, MRPS18B, MRPS21, MRPS27, MRPS34, MRTFB, MRTO4, MS4A4A, MSH2, MTA1, MTAP, MTERF4, MTFMT, MTHFR, MTMR12, MTSS1, MVK, MXI1, MYBL2, MYC, MYO15B, MYO7A, NAA10, NAA16, NAA40, NABP2, NACC2, NAIP, NAPEPLD, NARS1, NARS2, NBAS, NBEA, NBEAL2, NBPF1, NCBP1, NCF4, NCKAP5L, NDRG3, NDUFA6, NDUFAF6, NDUFAF7, NDUFB9, NDUFS3, NDUFV3, NEMF, NEURL4, NFATC1, NFIA, NFIC, NHERF1, NHLRC1, NHSL2, NIF3L1, NIN, NIPAL2, NIPSNAP1, NISCH, NKRF, NLRC4, NLRP12, NMD3, NMNAT1, NMT1, NOA1, NOAZFP, NOL9, NOP14, NOP56, NPL, NPM3, NPRL2, NPRL3, NR2C1, NR2F6, NSD1, NSDHL, NSFL1C, NT5DC2, NUBPL, NUCKS1, NUCLEOLIN, NUDCD3, NUDT13, NUDT5, NUDT7, NUP210, NUP214, NUP37, NUP42, NUP85, NVL, OGG1, OGT, OLFML2B, OMA1, OPHN1, OPRL1, ORAI3, ORC1, ORC3, ORC5, OSBPL11, OSBPL3, OSBPL7, OSGEPL1, OTUB2, OTULINL, OXA1L, OXNAD1, P2RY2, P2RY8, PAAF1, PACS2, PAGR1, PAICS, PAK1, PAN2, PARD6A, PARP1, PCBD1, PCM1, PCMTD2, PCYOX1, PCYT2, PDCD11, PDCD4, PDE2A, PDGFC, PDIK1L, PDK4, PDPR, PDXK, PDXP, PEAK3, PELI3, PER2, PER3, PEX1, PEX6, PFAS, PFKFB2, PGBD2, PGP, PGPEP1, PHB2, PHF10, PHF12, PHF14, PHF20, PHF6, PHF7, PHKB, PHKG2, PI4K2A, PI4KA, PIAS2, PIGF, PIGM, PIGU, PIGZ, PIK3C2B, PIK3R2, PIK3R6, PIP4K2B, PIP4P2, PIP5K1C, PIPOX, PITHD1, PLA2G12A, PLAU, PLCB2, PLCG1, PLD6, PLPBP, PLXNB2, PLXND1, PMS2, PNKP, PNPLA3, PNPLA6, POFUT3, POLB, POLD1, POLD2, POLDIP2, POLE3, POLG2, POLQ, POLR1G, POLR2E, POLR3B, POLR3E, POLR3H, PON2, POP7, PPA2, PPARG, PPAT, PPIG, PPIL3, PPIP5K1, PPM1H, PPM1L, PPP1R7, PPP2R5D, PRDM15, PREPL, PRIM1, PRIMPOL, PRKAA1, PRKACA, PRKACB, PRKCSH, PRMT5, PRMT9, PRPF31, PRPF8, PRPS1, PRR12, PRUNE1, PRXL2B, PSIP1, PSMG1, PSMG4, PSPH, PSTK, PTCD2, PTCD3, PTGFRN, PTGR3, PTGS1, PTP4A2, PTPN22, PTPN4, PXK, PXMP4, PYCARD, PYGL, QTGAL, RAB11FIP1, RAB23, RAB32, RAB3A, RAB3IL1, RAB40C, RAB42, RAB4A, RABEP1, RABGAP1, RAD23B, RAD50, RAD51AP1, RAD51C, RAD52, RALBP1, RANBP1, RAP2A, RASA1, RASAL3, RASGRP4, RASSF1, RASSF2, RBBP4, RBFOX2, RBL1, RBM12B, RBM4B, RCBTB1, RCC2, RCCD1, RCOR3, REEP4, REPS1, REPS2, REXO2, RFC4, RFXAP, RGL2, RGS14, RHNO1, RHOBTB2, RIN3, RING1, RITA1, RLIG1, RMND5A, RNASE1, RNASET2, RNF125, RNF130, RNF166, RNF214, RNF26, RNF44, RNFT2, RPA1, RPL7L1, RPLP1, RPP14, RPP21, RPP25, RPP30, RPRD2, RPS23, RPS26, RPS27L, RPS6KA1, RPS6KA4, RRAGD, RRAS, RRP1, RRP9, RSKR, RSL1D1, RTL6, RTRAF, RWDD4, RXRA, SAC3D1, SAMD1, SAMM50, SASS6, SAXO6, SC5D, SCAI, SCAMP2, SCAP, SCARB1, SCRN3, SDHAF3, SEC16A, SELENOP, SELPLG, SEPSECS, SERINC3, SERINC5, SET, SETD7, SF3A3, SFXN2, SH2B1, SH2D3C, SH3BP5L, SH3TC1, SHTN1, SIGIRR, SIGMAR1, SIRPB1, SIRPB2, SKI, SKP2, SLC10A7, SLC11A1, SLC12A4, SLC12A6, SLC12A9, SLC16A5, SLC19A1, SLC1A5, SLC20A1, SLC22A5, SLC25A3, SLC25A35, SLC25A5, SLC25A6, SLC27A1, SLC29A1, SLC2A8, SLC35B2, SLC35D4, SLC35E1, SLC35E2B, SLC36A1, SLC37A2, SLC37A4, SLC38A12, SLC38A7, SLC39A10, SLC46A1, SLC46A3, SLC48A1, SLC5A6, SLC60A2, SLC61A1, SLC66A1, SLC7A6, SLC8B1, SLCO2B1, SLF2, SLX4IP, SMAD6, SMARCA2, SMARCAD1, SMARCC2, SMN1, SMYD4, SNAP23, SNAP29, SNAPC3, SNCA, SNRNP200, SNRNP25, SNRNP40, SNRPN, SNX24, SNX29, SNX30, SNX5, SOS2, SOX13, SOX4, SPA17, SPAG16, SPATA12, SPATA7, SPCS1, SPG21, SPIRE1, SPPL3, SRD5A3, SREBF1, SRP72, SRP9, SRPK1, SRPK2, SRRM1, SRRM2, SRSF9, SS18L1, SSH2, STAM, STARD7, STAU2, STIP1, STK32C, STK36, STMN1, STN1, STXBP1, SUCLA2, SUFU, SUGP2, SUMF1, SUN1, SUPV3L1, SURF6, SUV39H1, SWSAP1, SYNJ2BP-COX16, SYT11, TAB1, TACC1, TACC3, TAF12, TAF6, TANC2, TANGO2, TARBP1, TARBP2, TBC1D10C, TBC1D14, TBC1D17, TBC1D2, TBC1D24, TBC1D5, TBCD, TBCK, TBL1XR1, TBXAS1, TCAIM, TCFL5, TCHP, TCP11L2, TDP1, TDRKH, TERF2, TEX264, TGFBR1, TGFBR2, TGFBRAP1, THADA, THAP11, THAP12, THAP7, THAP8, THEM4, THEM6, THNSL1, THOC1, THUMPD3, THYN1, TIGAR, TIMM10B, TIMM21, TIMM44, TIMM50, TIMMDC1, TIMP2, TLR5, TLR6, TM6SF1, TM7SF2, TMC6, TMC8, TMCC1, TMED10, TMEM107, TMEM109, TMEM117, TMEM144, TMEM147, TMEM14C, TMEM170B, TMEM184C, TMEM192, TMEM209, TMEM218, TMEM223, TMEM273, TMEM37, TMEM38A, TMEM39B, TMEM86A, TMEM97, TMPO, TMT1A, TOB1, TOMM40L, TP53BP1, TP53INP1, TPCN1, TPP2, TPRG1L, TPST2, TRAK1, TRAM2, TRDMT1, TRERF1, TRIB3, TRIM32, TRIM65, TRIT1, TRMT61B, TRPM2, TRPS1, TRPV4, TRUB2, TSC1, TSEN2, TSEN54, TSHZ1, TSLIG3A, TSLIG3C, TTC19, TTC3, TTC8, TTLL1, TTLL12, TTLL4, TUBB, TUBG1, TUBGCP4, TUBGCP5, TULP4, TXLNB, TXNL4A, TXNRD3, UAP1L1, UBAC1, UBALD1, UBASH3B, UBE2D4, UBE2G1, UBE2G2, UBE2R2, UBE2V1, UBE3D, UBE4A, UBE4B, UBL7, UCK2, UFSP2, ULK3, UPF3A, UQCC1, UQCC2, UQCRB, UQCRQ, UROD, UROS, USP13, USP21, USP22, USP3, USP36, USP4, USP46, UTP11, UTP4, VAPA, VASH1, VCL, VDAC3, VKORC1L1, VPS26B, VPS35, VPS35L, VPS45, VPS8, WASHC5, WDCP, WDPCP, WDR11, WDR12, WDR26, WDR37, WDR59, WDR76, WDR77, WDR81, WDR89, WDR91, WDTC1, WFS1, WLS, XPC, XPNPEP3, XPO7, XRCC1, XYLB, YARS1, YIF1B, YPEL3, YTHDF1, YWHAG, ZBED11, ZBED3, ZBTB14, ZBTB4, ZBTB47, ZBTB9, ZCCHC24, ZCCHC4, ZDHHC4, ZDHHC7, ZDHHC8, ZFAND1, ZFAND5, ZFHX3, ZFTRAF1, ZFYVE19, ZFYVE21, ZHX3, ZKSCAN8, ZMAT3, ZMIZ1, ZMYM2, ZMYM3, ZNF17, ZNF174, ZNF175, ZNF182, ZNF219, ZNF227, ZNF248, ZNF250, ZNF253, ZNF256, ZNF280D, ZNF318, ZNF331, ZNF33A, ZNF362, ZNF395, ZNF445, ZNF467, ZNF480, ZNF485, ZNF511, ZNF512, ZNF512B, ZNF561, ZNF57, ZNF570, ZNF577, ZNF589, ZNF609, ZNF652, ZNF658, ZNF69, ZNF692, ZNF70, ZNF740, ZNF75D, ZNF768, ZNF774, ZNF780A, ZNF789, ZNF791, ZNF814, ZNF821, ZNF93, ZRANB3, ZSWIM7, ZXDC, ZYG11B, ZZEF1

Column: JLB-103-681-s006.xlsx-Supplemental_Table_1-Unnamed_7
Caption: Supporting Information  Click here for additional data file
Genes (780): A4GALT, AAMDC, AASS, AATF, ABCG1, ABL2, ABTB2, ACOD1, ACOT9, ACSL1, ACVR1B, ADAM19, ADAMTS14, ADAR, ADD3, ADGRE1, ADM, ADORA2A, ADPGK, ADPRM, AGRN, AIFM2, AIM2, AKIRIN1, AKT3, ALKBH1, AMBRA1, ANKLE2, ANTXR2, APOBEC3D, APOBEC3F, APOBEC3G, APOL3, APOL6, APPBP2, ARFGAP3, ARHGEF10L, ARHGEF11, ARHGEF2, ARID4B, ARID5B, ARRDC3, ASH1L, ASS1, ATF5, ATG4D, ATP8B2, ATXN7L3, AZI2, B3GALT4, B4GALT1, B4GALT5, BATF2, BAZ1A, BAZ2A, BAZ2B, BBS2, BBX, BCL3, BCL9L, BCORL1, BIRC2, BLTP1, BLZF1, BMAL2, BMPR2, BRF2, BRPF3, BRWD3, BSDC1, BST2, BTG1, BTG3, BTN2A1, C1GALT1, C1QTNF1, C1RL, C1orf122, C2, C21orf91, C3AR1, C5orf15, C5orf22, C9orf72, CALHM6, CAMLG, CAMSAP2, CASP10, CASP4, CASP5, CASP7, CASP8, CASZ1, CCDC186, CCDC71L, CCDC9, CCL1, CCL19, CCL23, CCL3, CCL3L1, CCL4, CCL4L2, CCL5, CCL8, CCM2L, CCNDBP1, CCR5, CCR7, CD274, CD38, CD48, CD80, CD82, CDC42EP2, CDK12, CDK7, CDK9, CDKN1B, CEP350, CFB, CFLAR, CGAS, CHD2, CHD8, CHI3L2, CHMP1A, CHMP4B, CHMP5, CHST2, CIMAP1B, CISD2, CLCF1, CLDN23, CLDND1, CLIC4, CMPK2, CNP, COL4A2, COQ10B, COXFA4L3, CRAMP1, CREBRF, CRISPLD2, CSF2RB, CSF3, CSRNP1, CSRNP2, CSTA, CTNNBL1, CUL1, CXCL16, CXCL2, CXCL3, CXCL8, CXCR5, CYB5R3, CYLD, CYTH1, DAPK3, DAPP1, DAXX, DBF4B, DCP1A, DCUN1D3, DDX59, DDX60, DDX60L, DENND5A, DHX58, DHX8, DIP2B, DNAJA1, DNAJB12, DNAJB4, DNAJC14, DNAJC16, DNAJC18, DNAJC7, DPP4, DTX2, DTX3L, DUSP1, DUSP10, DUSP16, DVL3, DYNC1LI1, DYNLT1, EBI3, EDEM2, EDN1, EHBP1, EHBP1L1, EID2, EIF2AK2, ELF4, ELOVL7, ENPP2, EPSTI1, EREG, ERN1, ERO1B, ERP44, ETV7, EXOC8, F11R, FAM168A, FAM20A, FAM241A, FAM8A1, FAS, FBXO6, FCHSD1, FERMT2, FKRP, FLOT1, FLOT2, FMNL2, FMR1, FOSL1, FOSL2, FOXN2, FXR2, G0S2, GADD45G, GBP1, GBP2, GBP3, GBP4, GBP5, GCC2, GCH1, GCNT2, GGT5, GINM1, GK, GMPR, GPBP1, GPBP1L1, GPD2, GPR107, GRAMD1A, GRAMD2B, GRIN2D, GRINA, GRIPAP1, GTF2B, GTPBP1, GTPBP2, H1-0, H1-10, H2BC21, H2BC5, H4C9, HAPLN3, HBP1, HCK, HDX, HEATR6, HELB, HELZ2, HERC5, HERC6, HERPUD2, HIVEP1, HIVEP2, HLA-A, HLA-C, HLA-E, HLA-F, HMGN4, HORMAD1, HOXB2, HPS5, HS3ST3B1, HSD11B1, HSD17B1, HSH2D, HSPA13, HSPA2, HYCC2, ICAM1, IDO1, IER3, IER5, IFI35, IFI44, IFIH1, IFIT1, IFIT2, IFIT3, IFIT5, IFITM1, IFNAR2, IL10RA, IL15, IL15RA, IL18, IL1A, IL20RB, IL2RA, IL4I1, IL4R, IL7R, IMPA1, INSIG2, INSL3, INTS6L, IQSEC3, IRAK2, IRAK4, IRF1, IRF2, IRF4, IRF7, ISG15, ISY1-RAB43, ITGA1, ITGA2, ITGA5, ITGB8, ITPR3, JAK3, JMJD7-PLA2G4B, KANSL1L, KCNJ2, KDM2A, KDM5A, KDM6A, KDM7A, KEAP1, KIAA0040, KIAA1958, KIF1B, KL, KLHDC7B, KLHL28, KPNA5, KRR1, KRTAP5-7, KYNU, L3MBTL3, LAD1, LAMB1, LAMP3, LAP3, LARP7, LATS2, LGALS3BP, LHFPL6, LILRA3, LILRA5, LILRB1, LILRB4, LIMK2, LLGL1, LNPEP, LONRF1, LRP12, LSS, LY6E, LYRM1, LYSMD2, MAGED2, MAGEF1, MANBA, MAP1LC3A, MAP1LC3C, MAP3K8, MARK3, MAU2, MB21D2, MCL1, MCOLN2, MDK, MED13, MED25, MEFV, METTL14, MIA3, MICALL1, MICB, MIER1, MIER3, MKLN1, MLLT11, MLLT6, MMP14, MN1, MNDA, MOB1A, MORC3, MOV10, MPZL1, MT1E, MT1F, MT1G, MT1M, MT1X, MT2A, MTF1, MTF2, MTMR11, MTMR3, MUC1, MX1, MX2, MXD1, MYH11, MYLIP, MYO10, MYO1G, MYPOP, N4BP1, N4BP2L1, N4BP2L2, NAMPT, NBPF15, NCOA1, NDEL1, NDP, NECTIN2, NEK8, NFE2L1, NFE2L3, NFIL3, NFKB1, NFKB2, NFKBIA, NFKBIZ, NID1, NKG7, NLRC5, NMI, NOL4L, NOXRED1, NR3C1, NR4A2, NRSN2, NSRP1, NSUN3, NT5C3A, NUS1, NXT2, OAS1, OAS3, OASL, OGFR, OGFRL1, OSER1, OSM, OTUD1, OTUD5, OTUD7B, P2RX4, PABIR3, PALM2AKAP2, PANX1, PAPOLG, PARP10, PARP12, PARP14, PARP9, PCGF2, PCGF5, PCNX1, PDCD1LG2, PDE4DIP, PDE6D, PFN2, PHACTR4, PHF1, PHF11, PHF8, PHIP, PIGB, PILRA, PIM3, PIP4K2C, PKN2, PLAAT4, PLAGL2, PLD1, PLEKHA4, PLEKHB1, PLEKHG3, PLEKHM3, PLEKHN1, PLPP6, PLSCR1, PM20D2, PML, PNPLA1, PNPT1, PNRC1, POGZ, POLDIP3, POLI, PPA1, PPM1B, PPM1K, PPP1R18, PPP1R1A, PPP3CC, PPP6R2, PRKCH, PRKD2, PROCR, PRPF3, PSMA4, PSMA6, PSMB8, PSMB9, PSME1, PSME2, PSTPIP2, PTAFR, PTGER2, PTGER4, PTGES, PTGIR, PTGS2, PTPA, PTPN1, PTPN2, QNG1, RAB24, RAB2B, RAB34, RAB5A, RAB8B, RABAC1, RAF1, RAP2C, RAPGEF2, RAX, RBM23, RBM34, RBM43, RBMS1, RBMS2, RC3H2, RCAN2, RDX, RELA, RELB, RHEBL1, RIC1, RICTOR, RIGI, RIN1, RIPK1, RIPK2, RMC1, RND3, RNF144B, RNF19B, RNF217, RNF31, RNF41, RSAD2, RSBN1, RSF1, RSPRY1, RTCB, RTP4, RUNDC1, RUNX2, RYBP, SAMD9, SAMD9L, SAMSN1, SAMTOR, SAP18, SAP30BP, SAV1, SBF2, SBNO2, SCARB2, SCLT1, SCO2, SCYL2, SCYL3, SDE2, SDF2, SECISBP2L, SELENOM, SEMA4D, SERPINB1, SERPINB9, SERPING1, SERTAD1, SESN2, SESTD1, SGCA, SGPP1, SH3PXD2B, SHFL, SHOC2, SIGLEC14, SIK3, SIPA1L1, SLAMF1, SLC16A11, SLC1A2, SLC25A28, SLC2A6, SLC30A1, SLC31A2, SLC35D2, SLC35E3, SLC36A4, SLC38A5, SLC41A2, SLC71A1, SLCO3A1, SLFN12, SLU7, SMAP2, SMCHD1, SMCR8, SMG8, SMIM26, SMURF1, SNX10, SNX14, SNX20, SOAT1, SOCS1, SOCS3, SOD2, SP100, SP110, SP140, SPART, SPATC1, SPPL2A, SRF, SRI, SSTR2, ST3GAL1, ST3GAL2, STAG2, STAMBP, STAP1, STAT1, STAT2, STAT3, STAT4, STAU1, STK17A, STOM, STRN3, STX11, STX17, STXBP3, SUGP1, SUPT5H, SUSD6, SWT1, SYF2, SYMPK, SZRD1, TAGAP, TANK, TAP1, TAP2, TASL, TBC1D22B, TBC1D9, TBK1, TDRD7, TECPR2, TESPA1, TFIP11, TGIF1, THEMIS2, TLE4, TLK2, TLNRD1, TLR3, TLR8, TMEM123, TMEM150B, TMEM167B, TMEM171, TMEM35B, TMEM50A, TMEM60, TMF1, TMSB10, TNFAIP3, TNFAIP6, TNFRSF10A, TNFSF10, TNFSF9, TNIK, TNIP1, TNIP2, TNIP3, TNRC6A, TOGARAM1, TOM1, TOR1A, TOR1AIP1, TOR1B, TRAF1, TRAF3IP2, TRAFD1, TRANK1, TRIM22, TRIM38, TRIM56, TRIM62, TRIM69, TRIP10, TRMT1L, TRPC4AP, TSEN34, TSFM, TUFT1, TXLNG, TXN, UBE2D1, UBE2L6, UBE2Q1, UBE2S, UBR1, UBR4, UGCG, UGP2, ULK2, UPK3B, USP11, USP15, USP18, USP6NL, UXS1, VAMP5, VCPIP1, VEGFA, VEZF1, VMA22, VMO1, VPS33B, VPS37C, VRK2, WASL, WDR48, WNT5A, WTAP, XAF1, XKR8, XRN1, YEATS2, ZBTB10, ZBTB17, ZBTB2, ZC3H12A, ZDHHC13, ZDHHC17, ZFAND4, ZFYVE1, ZHX2, ZMIZ2, ZMYND15, ZNF267, ZNF277, ZNF281, ZNF436, ZNF462, ZNF518B, ZNF654, ZNF687, ZNF784, ZNFX1, ZNRF2, ZSCAN16, ZSCAN26, ZSWIM4

Column: JLB-103-681-s006.xlsx-Supplemental_Table_1-Unnamed_10
Caption: Supporting Information  Click here for additional data file
Genes (929): AAAS, ABAT, ABCA2, ABCB4, ABCC5, ABCE1, ABHD14A-ACY1, ABHD2, ACAA2, ACACA, ACAT2, ACO2, ACOT11, ACOT13, ACOX2, ACP1, ACSS2, ACTL6A, ADAM15, ADAP2, ADAT2, ADGRA3, ADK, AGAP6, AGPS, AHCY, AIFM1, AKR1A1, ALDH4A1, ALG1, ALG14, ALG3, ALG8, AMDHD2, AMY1A, ANAPC1, ANAPC15, ANAPC7, ANKH, ANKMY1, ANKRD1, ANO10, ANTKMT, ANXA6, ANXA9, APEH, APPL2, APRT, ARHGAP22, ARHGAP4, ARHGEF9, ARL6IP4, ARMC10, ARPC1B, ASB13, ASRGL1, ATG4C, ATIC, ATL3, ATP1A1, ATP5F1C, ATP5MC1, ATP5MC3, ATP5ME, ATP5MF, ATP5PB, ATP6AP2, ATP6V0A1, ATP6V0D1, ATP8B1, ATPAF1, ATPAF2, ATPSCKMT, ATRAID, ATXN10, B3GLCT, B4GALT2, BANF1, BCAT2, BCKDHB, BDH1, BICD1, BICD2, BIN1, BLOC1S6, BLTP2, BNC2, BOLA3, BPHL, BRCC3, BRI3BP, BZW2, C19orf53, C8orf33, CA2, CAD, CALM2, CAMK1, CAMK1D, CAMKK1, CAPZB, CARD9, CARNMT1, CARS2, CAT, CBFA2T3, CBX5, CCDC124, CCDC125, CCDC167, CCDC86, CCNI, CCNY, CCT6A, CD180, CD22, CD4, CD52, CD9, CDCA7L, CDK2AP2, CDK4, CDK6, CEBPA, CEBPZOS, CELF6, CENPP, CEP41, CEP63, CFAP68, CHCHD1, CHCHD2, CHID1, CHMP2A, CHPT1, CHST13, CIAO2A, CISD3, CLCC1, CLN6, CLN8, CLTB, CMBL, CMPK1, CMTM7, COG8, COLEC12, COMMD10, COMMD6, COMMD9, COPS3, COPS6, COQ3, COX15, COX4I1, COX8A, CPNE3, CRABP2, CTDSPL, CTNNBIP1, CTPS1, CTSE, CUL4A, CUTA, CYFIP1, CYP20A1, CYP51A1, DAB2, DAGLB, DAP, DARS2, DBP, DCAF4, DCAKD, DCBLD2, DCSTAMP, DCTPP1, DDHD2, DDIAS, DDOST, DDX41, DDX46, DDX49, DDX55, DECR2, DEPTOR, DHCR24, DHCR7, DHRS11, DHRS3, DHX35, DHX9, DNAAF10, DNAAF5, DNASE2B, DNM3, DNMT3A, DNPH1, DOCK1, DOCK2, DOCK3, DOK2, DOP1B, DPAGT1, DPH5, DPY19L3, DTD1, DTL, DUS2, DUSP23, DUSP7, DYRK2, EBP, EEF1B2, EEF1G, EEF2K, EEPD1, EIF2A, EIF2B1, EIF2D, EIF2S3, EIF3A, EIF3C, EIF3H, EIF3K, EIF3L, EIF4B, EIF4EBP1, EMC1, EMC8, EMP1, ENOPH1, ENOSF1, EPRS1, EPS8, ERCC2, ERCC8, ERG28, ERI3, ERLIN2, ERMP1, ERP27, ESYT1, EVL, EXOC4, EXOSC2, EXOSC5, FADS2, FAH, FAM117B, FAM156A, FAM168B, FAM185A, FAM20B, FARP1, FARSA, FARSB, FASTK, FBL, FBN2, FBP1, FBXO45, FDPS, FDX2, FFAR4, FGFRL1, FH, FIS1, FITM2, FKBP7, FLII, FLYWCH2, FN3KRP, FNDC10, FOCAD, FOXRED1, FRMD4A, FTSJ1, FXYD5, GABARAP, GALE, GALNT1, GALNT11, GAN, GAS2L3, GAS7, GATAD2A, GATB, GATD1, GATM, GCLC, GET3, GFM1, GFUS, GGA2, GGCT, GGTA1, GHITM, GIGYF2, GINS1, GLMN, GLO1, GLOD4, GLRX5, GLTP, GNB1L, GNG7, GNL3L, GNPDA1, GOSR2, GOT1, GPAM, GPATCH2L, GPD1L, GPHN, GPI, GPN1, GPNMB, GPS1, GRAMD4, GRHPR, GSN, GSPT1, GSR, GTF3A, GUF1, HACD2, HACD3, HACL2, HADH, HADHA, HADHB, HAMP, HBS1L, HCN2, HDHD5, HDLBP, HEATR1, HEATR3, HEATR5B, HECTD2, HEXB, HGH1, HHEX, HIRIP3, HLA-DMA, HLA-DMB, HM13, HMOX2, HNRNPAB, HNRNPH1, HPCAL1, HPGDS, HS2ST1, HS3ST2, HSD17B10, HSD17B4, HSP90AA1, HSPD1, HTRA1, HTT, IARS1, IARS2, IDH3G, IFT172, IKBIP, IKZF1, ILF3, IMMT, IMPDH2, IPO11, IPO4, IQCK, ISYNA1, ITGA6, ITGAM, ITGB1BP1, ITGB2, ITPK1, JAML, JMJD8, KAT2A, KATNAL2, KCNAB2, KCNC4, KCNJ5, KCTD12, KDELR2, KIAA0930, KIF2A, KLF4, KLHDC3, KLRG1, KMT5A, KYAT1, LARP1B, LARS1, LAS1L, LASP1, LDHD, LDLRAD4, LETM1, LGR4, LIAT1, LILRA2, LILRB5, LPL, LRPPRC, LRRC59, LTA4H, LTV1, LYPLA1, LYPLAL1, M1AP, MACROH2A1, MAGED1, MANSC1, MAP3K14, MAPKAP1, MAPKAPK5, MAPRE2, MAZ, MBNL3, MBOAT1, MCAT, MCM6, MCUR1, MDH1, ME1, ME3, MEA1, METTL23, MEX3B, MFN2, MGAT4B, MGAT5, MGMT, MGST2, MICOS13, MIPEP, MIS12, MKNK1, MLEC, MLST8, MMAB, MMD, MOSPD2, MPC1, MPC2, MPI, MRPL11, MRPL12, MRPL24, MRPL3, MRPL30, MRPL34, MRPL37, MRPL51, MRPS15, MRPS16, MRPS17, MRPS21, MRPS34, MS4A6A, MSH5, MSR1, MTAP, MTCH2, MTMR12, MTOR, MTPAP, MTREX, MXD4, MYG1, MYO1D, NAA10, NAA16, NAA20, NACC2, NANP, NARS1, NARS2, NAXE, NBEA, NBPF1, NCAPH, NCOR2, NDC1, NDC80, NDRG3, NDUFA12, NDUFAB1, NDUFAF6, NDUFAF8, NDUFB7, NDUFS1, NDUFS5, NDUFV1, NDUFV3, NELFCD, NFATC2, NFIA, NHP2, NHSL2, NIN, NIPSNAP2, NME1-NME2, NNT, NOAZFP, NOL10, NOL9, NOLC1, NOP16, NOP58, NPM3, NRGN, NSMAF, NUBPL, NUCKS1, NUDT17, NUDT19, NUDT5, NUP188, NUP210, OAT, OCSTAMP, OGG1, OLA1, OPHN1, OPRL1, ORC5, OSBPL3, OSGEPL1, OTULINL, OXA1L, OXNAD1, P2RY8, PABPC4, PAICS, PAK1, PAK1IP1, PALB2, PANK1, PAQR5, PARK7, PARL, PARVB, PCCA, PCSK6, PCYOX1, PCYOX1L, PCYT2, PDCD11, PDE3B, PDHA1, PDIA6, PDK3, PDSS2, PDXK, PDXP, PDZD11, PEMT, PEPD, PER3, PFAS, PFKFB2, PGAM5, PGM2, PGP, PHB1, PHKA2, PHTF2, PI4KA, PIAS2, PIGK, PIGN, PIK3R6, PIP4K2B, PITRM1, PLA2G15, PLCB2, PLCG2, PLCXD1, PLEKHB2, PLPBP, PLTP, PMFBP1, PMM2, PMPCA, PNPLA3, PNPLA4, POLD1, POLD2, POLDIP2, POLG, POLR1A, POLR1C, POLR1E, POLR2E, POLR2I, POLR2L, POLR3H, PON2, PPARG, PPAT, PPIA, PPIH, PPIP5K1, PPIP5K2, PPM1F, PPP1R7, PPP2R1A, PPP5C, PPT1, PRADC1, PREPL, PRKACB, PRKAR2A, PRKCA, PRKCB, PRKCSH, PRKDC, PRNP, PRORP, PRPF8, PRR11, PRRC1, PRXL2A, PSKH1, PSMG1, PSPH, PTBP2, PTDSS1, PTGS1, PWWP2B, PXMP4, PYCR3, QDPR, QPRT, RAB32, RAB42, RABEP1, RAD50, RANBP2, RAP1A, RAP1GDS1, RAP2B, RASSF2, RBM28, REEP6, RENBP, REPS2, REXO2, RFC2, RHOBTB1, RHOBTB2, RNASET2, RNF125, RNF130, RNF14, RNF166, RNFT2, ROGDI, RPL10A, RPL14, RPL19, RPL22L1, RPL35, RPL5, RPL6, RPLP0, RPP30, RPRD1A, RPS15, RPS23, RPS26, RPS3A, RPS5, RPS6KA2, RPS6KA4, RPS6KB2, RPS8, RRAGD, RREB1, RRP12, RSAD1, RTL8C, RUVBL2, RXRA, S100A16, SAAL1, SACS, SAMHD1, SAMM50, SC5D, SCAI, SCAMP2, SCARB1, SCD, SCP2, SDHB, SDHC, SEC13, SEH1L, SELENOH, SERBP1, SERINC5, SETD7, SETDB2, SFXN2, SFXN5, SGK1, SH3RF1, SH3RF3, SH3YL1, SHPK, SIAE, SKAP2, SKIC3, SLC12A2, SLC16A5, SLC17A9, SLC1A5, SLC23A2, SLC25A1, SLC25A11, SLC25A13, SLC25A15, SLC25A16, SLC25A3, SLC25A39, SLC25A43, SLC25A46, SLC25A5, SLC25A51, SLC27A1, SLC28A3, SLC2A8, SLC33A2, SLC35B1, SLC35D4, SLC37A2, SLC38A6, SLC39A10, SLC39A3, SLC45A3, SLC46A1, SLC48A1, SLC6A6, SLC7A1, SLC7A6, SLC9A7, SLF2, SLFN11, SMARCC1, SMDT1, SMS, SMYD3, SND1, SNRNP200, SNRNP25, SNRPA, SNRPN, SNU13, SNX5, SORD, SORL1, SORT1, SPATA12, SPATA20, SPCS1, SPRY2, SPTBN1, SRM, SRP72, SRSF1, SRSF6, SSR3, SSU72, STAB1, STARD9, STK32C, STK39, STN1, STT3A, SUCLG1, SUMF1, SYNE1, SYNE3, SYNJ2BP-COX16, TAMM41, TANC2, TANGO6, TARBP1, TBC1D1, TBC1D17, TBC1D4, TBC1D5, TBC1D9B, TBCD, TBCE, TECR, TGFBR1, TGFBRAP1, TGOLN2, THADA, THAP12, THEM4, THNSL1, THOC1, THUMPD2, TIMM10, TIMM17A, TIMM21, TIMM44, TIMM50, TIMM8A, TLR5, TM4SF19, TM6SF1, TM7SF2, TM7SF3, TMC6, TMC8, TMED10, TMED2, TMEM120B, TMEM147, TMEM164, TMEM168, TMEM170B, TMEM177, TMEM191C, TMEM192, TMEM201, TMEM223, TMEM273, TMEM63C, TMEM86A, TMEM97, TMT1A, TNFSF8, TOMM22, TPCN1, TPM2, TPP2, TPRG1L, TRAK1, TRAPPC2L, TREML1, TRIM27, TRIM32, TRIM65, TRMT61B, TSPAN15, TTC19, TTC3, TTLL12, TTYH3, TUBGCP5, TUFM, TXNL4A, TXNRD3, UAP1, UAP1L1, UBA5, UBA52, UBAC1, UBE2G2, UBE3D, UBE4B, UBL4A, UBXN11, UCHL3, ULK3, UNC13B, UQCC2, UQCR10, UQCRC1, UQCRC2, UQCRQ, URB2, URI1, UROS, USF2, VARS1, VASH1, VAT1, VDAC3, VKORC1L1, VPS25, VPS45, VWA8, WDPCP, WDR12, WDR62, WDR7, WDR83OS, WDR91, XPNPEP3, XXYLT1, XYLB, YARS1, YBX1, YIF1A, YIF1B, YTHDC2, ZBED3, ZBTB9, ZDHHC14, ZDHHC7, ZMIZ1, ZNF121, ZNF124, ZNF146, ZNF395, ZNF467, ZNF485, ZNF527, ZNF529, ZNF551, ZNF552, ZNF570, ZNF583, ZNF589, ZNF605, ZNF813, ZSWIM7, ZZEF1

Column: JLB-103-681-s006.xlsx-Supplemental_Table_1-Unnamed_14
Caption: Supporting Information  Click here for additional data file
Genes (348): ACBD5, ACOT9, ACSL1, ACSL5, ADAM17, ADAR, ADD2, ADPRS, AIFM2, AIM2, AKT3, ALCAM, ANKFY1, APOBEC3F, APOBEC3G, APOL1, APOL3, APOL6, ARHGAP10, ARHGEF11, ARK2N, ARSB, ASCL2, ATF5, ATP10A, ATP2C1, AXL, B4GALT1, B4GALT5, BAG1, BAK1, BATF2, BAZ1A, BAZ2A, BCL3, BIRC2, BIRC3, BLOC1S2, BLTP3A, BLZF1, BMAL1, BMAL2, BMPR2, BTG2, C3orf38, CALCOCO2, CALHM6, CASP7, CCDC71L, CCDC9, CCL4, CCNYL1, CCR5, CD109, CD274, CD2AP, CD40, CD7, CD80, CDC26, CDC42EP1, CDK12, CHMP5, CIRSR, CLIC4, CMPK2, CNP, COL4A2, COQ10B, CRAMP1, CSF2RB, CTRL, CXCL10, CXCL11, CXCL8, CYLD, DAPP1, DAXX, DDO, DDX60, DDX60L, DENND1B, DHRSX, DHX58, DIP2B, DNAJC7, DPYSL3, DTX3L, DYNLT1, EIF2AK2, ELF4, ELK4, ELMO2, EPOP, EPSTI1, ERVK3-1, ETV7, EXOC8, FAM120AOS, FAM8A1, FARP2, FBXO6, FBXO7, FGD2, FMNL2, FMR1, FYTTD1, GAREM1, GBP1, GBP4, GBP5, GCC1, GCH1, GMPR, GNB4, GOPC, GPD2, GPR68, GREM1, GTF2H1, GTPBP1, GTPBP2, H4C8, HAPLN3, HAVCR2, HELZ2, HERC5, HERC6, HES4, HIRA, HIVEP2, HS3ST3B1, IDO1, IFI35, IFI44, IFIH1, IFIT1, IFIT2, IFIT3, IFIT5, IFITM1, IL15RA, IL1R2, IRAK2, IRF1, IRF7, ISG15, ITPRIPL2, JAG1, JAK2, JUP, KARS1, KAT2B, KCNS3, KCTD5, KEAP1, KLC1, KLK10, KMO, KPNA1, LACTB, LAP3, LGALS3, LILRB4, LRIF1, LRRC3, LYN, MCOLN2, MED13L, MEFV, MLKL, MLLT6, MOB3C, MOV10, MSC, MT2A, MTRF1L, MX1, MX2, MYO10, N4BP1, NAMPT, NAPA, NDUFA9, NECTIN2, NEURL3, NFE2L3, NFIX, NID1, NLK, NLRC5, NMI, NPTN, NR3C1, NSRP1, NT5C2, NT5C3A, NUB1, NUPR1, OAS1, OASL, ORAI2, OTUD7B, PAIP1, PANX1, PARP10, PARP12, PARP14, PARP9, PAX5, PCGF3, PCGF5, PDGFB, PDGFRL, PHACTR2, PLEKHN1, PLEKHO1, PLSCR1, PML, PNPT1, PRELID1, PRLR, PSMA3, PSMA4, PSMB10, PSMB8, PSMB9, PSME1, PSME2, PTGER2, PTGIR, PTPRE, RAB12, RAB24, RAB35, RAB3GAP1, RAB8A, RAB8B, RBCK1, RBMS2, RC3H2, RICTOR, RIGI, RIOX1, RIT1, RNF19B, RNF213, RNF217, RNF31, RSAD2, RTCB, RTN4RL2, RTP4, SALL4, SAMD4A, SAMD9, SAMD9L, SAT1, SCO2, SECTM1, SELENOO, SEMA4D, SEMA6B, SERPING1, SERTAD1, SGPP2, SHFL, SLC15A3, SLC25A24, SLC25A25, SLC30A7, SLC35A4, SLC37A1, SLC41A2, SMAD7, SMCR8, SMPD2, SMU1, SNX10, SP100, SP110, SRF, SSB, STAP1, STAT1, STAT2, STAT3, STAT5A, STAU1, STX11, SUSD6, TAP1, TAP2, TASL, TBX21, TDRD7, TENT4B, TFEC, TICAM1, TINF2, TJP1, TLK2, TMED5, TMEM131, TMEM150B, TMEM219, TMEM50A, TNFAIP3, TNFAIP6, TNFSF10, TNFSF13B, TNIK, TNIP2, TNIP3, TNKS2, TOR1AIP1, TOR1B, TP53BP2, TPRA1, TRADD, TRAF2, TRAFD1, TRIM21, TRIM22, TRIM56, TRIM69, TRIP4, TSPY3, TTLL10, UBE2L6, UBE2Z, UNC5C, USP15, USP18, USP25, VPS37C, VRK2, WASHC4, WDFY1, XAF1, XRN1, YEATS2, YJU2, ZCCHC10, ZCCHC2, ZNF277, ZNF468, ZNFX1

Column: JLB-103-681-s006.xlsx-Supplemental_Table_1-Unnamed_17
Caption: Supporting Information  Click here for additional data file
Genes (229): ABCC5, ADCY6, ADGRA3, ADRB2, AFMID, AGFG2, AGTPBP1, ALG10, ANKH, APBA1, ARHGEF9, ARL3, ARL5A, ARNT, ASF1B, ATXN2, BANF1, BAZ2B, BCL9, BCS1L, BNC2, CABYR, CACYBP, CAMK2G, CAPRIN2, CASD1, CASTOR2, CBX5, CC2D2A, CCDC14, CCNG1, CD14, CD163L1, CDCA7L, CENPC, CENPI, CENPP, CHCHD3, CIDEB, CLBA1, CMTM1, CNRIP1, COLEC12, COQ2, CREBL2, CTDSPL, CYB5B, CYB5R5, CYBRD1, CYP2R1, DDIAS, DEF8, DEPTOR, DGKD, DIP2A, DTL, DYNC2LI1, ECI1, EEF1AKMT1, EFCAB11, EIF4EBP2, EME1, F8, FAM228B, FAN1, FAR1, FARP1, FBXO16, FBXO4, FDPS, FES, FOXRED2, FUZ, GGCT, GMPS, GOLGA8B, GSTA4, H2AC21, H3C11, HACE1, HADH, HDDC3, HENMT1, HMGCS1, HP1BP3, HPGDS, IDE, IFT172, IFT88, IGIP, IMPDH2, IPO9, IRAG2, KIAA0825, KIF3A, KLF4, KLHDC2, KLHDC3, KLRG1, KRTAP26-1, KSR1, LPCAT1, LRRC37A2, LRRC45, LTB4R, MAML3, MANSC1, MAP7D3, MBNL3, MCAT, MCEE, MCM5, MCOLN1, MEA1, MEAF6, MEX3B, MOCS2, MORN4, MPO, MPST, MXI1, NADK2, NBPF1, NDFIP1, NDUFAF6, NEIL1, NFIA, NUCKS1, NUDCD3, NUP210, OGDH, OPRL1, P2RY13, P2RY8, PAQR7, PARP2, PCBD1, PCM1, PCMTD2, PCNT, PDK2, PFAS, PHF10, PIAS2, PIGZ, PIK3C2B, PLEKHA5, PLXNA2, PNPLA3, PPP5C, PRIM1, PTPN13, PTPRM, PYGL, QDPR, QTGAL, RAB3A, RAB4A, RAD51C, RALGAPA2, RANBP1, RBBP4, RBL1, REV3L, RFC2, RFC4, RNASEH2A, RNFT2, RP9, RPL6, RRAGD, RRM2, SCAI, SELENOP, SF3B1, SH3YL1, SHMT1, SIK2, SIRT3, SLC25A1, SLC25A10, SLC37A2, SLC37A4, SLC43A1, SMN1, SMYD3, SNAP23, SNRPN, SNX24, SRSF8, STAM, STK36, STK39, SUN1, TCEA2, TGFBR1, THAP7, TLCD3A, TM7SF2, TM9SF4, TMEM168, TMEM71, TMEM97, TP53BP1, TPCN1, TRAF3IP3, TRAPPC9, TSGA10, TST, TTC21B, TTC3, TTC8, TTLL1, TXLNB, UBE3D, USP54, VDAC3, WDR27, WDR31, XPNPEP3, XYLB, YTHDC2, ZC3HAV1L, ZMAT3, ZNF138, ZNF292, ZNF33A, ZNF445, ZNF883
